Paper: PMC9117324
Gene lists read by software from the paper's tables and supplementary files (Rummagene). Names were converted to human gene symbols, whatever the organism studied; row order is not kept.

Column: 41598_2022_Article_11904.nxml--Gene
Caption: carried out based on the following PCR program28: initial denaturation at 95 °C for **1**  List of the primersCASP3CASP-6CASP-7CASP-8CASP-9CASP-10CASP12BaxBcl-2GAPDH
Genes (6): BCL2, CASP10, CASP12, CASP3, CASP7, GAPDH
